Paper: PMC6813431
Source: Rummagene, which extracts columns of genes from supplementary tables. Genes are given as human symbols even where the study used another organism, and not in the table's order.

Column: Data_Sheet_5.xlsx-Deafness_Genes-Locus
Caption: the protein-coding gene orthologs known to be associated with deafness phenotypes is presented in **Supplementary Data Sheet 5**  Click here for additional data file
Genes (70): SLC17A8 OTOG TBC1D24 ESPN CABP2 GPSM2 TECTA MYH14 MITF TJP2 EDN3 DIABLO MYO6 CCDC50 PTPRQ EPS8L2 COL11A2 GRHL2 OTOF GRXCR2 SLC26A4 SLC26A5 P2RX2 SIX1 TMEM132E KARS1 DMXL2 MYO15A WHRN USH1C TNC OSBPL2 PNPT1 ILDR1 USH2A KCNQ4 GJB2 ELMOD3 TRIOBP MARVELD2 EDNRB MYO3A CIB2 GIPC3 CRYM CLIC5 USH1G LOXHD1 GRXCR1 NARS2 DCDC2 S1PR2 PCDH15 MYO7A MET MSRB3 POU4F3 TPRN BSND RIPOR2 EYA4 GSDME CLPP STRC GJB3 ADCY1 COCH HGF MYH9 CD164
